Paper: PMC11592641
Gene lists read by software from the paper's tables and supplementary files (Rummagene). Names were converted to human gene symbols, whatever the organism studied; row order is not kept.

Column: cells-13-01839.nxml-Table_3-Mutated_Gene_n
Genes (7): NOTCH1, SF3B1, XPO1, TP53, NFKBIE, FBXW7, ATM
